Paper: PMC11949045 (part 2 of 2)
Gene lists read by software from the paper's tables and supplementary files (Rummagene). Names were converted to human gene symbols, whatever the organism studied; row order is not kept.

Column: jciinsight-10-186409-s164.xlsx-OVCAR3_A3A_V1-Unnamed_9
Genes (250): ST6GALNAC1, EGFL6, SORCS1, SLC15A2, CATSPERT, ATOH8, GRM1, HSPA2, GPR162, GGT1, SYNPO2, SEMA5B, CHFR, LMO1, ZNF577, UNC5C, CFAP300, ENOX1, ZNF600, ATP2B2, PPP1R16B, PKD1L1, PPM1L, SLC6A15, GPC5, ANKRD1, SEC14L6, DNAJB13, AQP6, TBC1D8B, COL4A4, HEY1, SULT1A1, FABP6, PCDH10, ATP2B4, PCDHGB4, ADRA2A, GRAMD2A, FGFR1, FOLR1, NMUR1, STAC, PRSS1, PROM2, CSRNP3, DRC11, APCDD1, C5, SOBP, VIT, MAGED4B, LRCH2, MINDY4, ATP10B, HERC3, ZNF711, ZNF701, UTP14C, BCHE, CPNE4, CP, TMCC3, PCDHB2, ZNF214, APOL1, WFDC2, IFNE, HHIP, CILP, MAGEH1, FRK, KCTD12, IQCN, ZNF28, ZNF320, TRPM2, TMEM266, GFRA1, CYP4X1, PHYHIPL, CMYA5, POPDC1, B3GALT1, GAS1, SLCO4C1, NR2F1, SEPTIN5, LGR5, SMIM22, TMEFF2, ZNF649, SMIM10L2A, FAM124A, GPR156, CRACDL, CACNA1A, SLC2A9, UGT1A7, CFH, SLITRK1, ATP1A3, ZNF559-ZNF177, AKR1B10, ZNF709, PTPRR, FLRT3, DNAH1, ATF7-NPFF, GABBR2, CCDC3, MMP1, GUCY1B1, CRABP2, LRP1B, ANPEP, UGT1A6, CAMK4, SH3GL3, SVEP1, NEDD9, MAPT, KLK7, CH25H, ZFP28, SYNE1, HRK, DOC2B, ZNF611, NAALADL2, ST8SIA4, SEMA5A, XAGE2, PTN, IL17RD, LRRC32, GFRA3, ZNF583, WNT11, KRT15, NDNF, PLPP4, SPTLC3, IFI16, PBX1, ABAT, ZNF350, MEST, PELI2, RAB11FIP4, CHRNA9, GNG2, ZDHHC15, GNAO1, ARMCX4, BBOX1, C1QTNF2, GSTP1, GRID2, PALMD, PRKG2, LAMA1, SYT5, NME9, NPAS3, TSHR, PCDHB14, GPNMB, ZNF761, F2RL2, PDE3A, TMTC1, IL10RB, GLI1, ZNF304, HTR6, ADAMTS8, GLIS3, TMPRSS13, PDE11A, WLS, IFITM1, AS3MT, TUBA8, PCDH7, ZSCAN18, PRAMEF1, CRABP1, GRIN1, LRRTM1, NPR1, ERP27, ZNF100, TMSB15A, RASSF10, SOX11, ZNF254, SSX2B, ABHD16B, IL18R1, TRIM22, ZNF468, MEGF6, NYNRIN, KRT38, MUC16, TMEM63C, NPR3, NCKAP5, AQP2, GBP2, GCHFR, WSCD2, ZNF302, NCR3LG1, XKR4, ENDOU, SAMD9L, FOXD4L4, LONRF2, RNF182, PCK1, HUNK, EHF, NDP, SBK1, EPHB6, CCDC184, TACR1, TSPAN7, PARM1, MUC20, C1orf21, RGL1, LRRN2, CLIC5, CREB5, DNAH11, GAL3ST1, ACKR2, IQGAP2, MMP10, TMEM100, PDE7B, AKR1C2, ARID5B, ZNF256, ENTPD2, EPSTI1, DENND2D

Column: jciinsight-10-186409-s164.xlsx-OVCAR3_A3A_V2-OVCAR3_A3A_V2_DEGs_UP
Genes (147): NALCN, EPDR1, TLR2, STAC, ATP1A3, PPM1E, NID1, ERICH5, SPX, SFRP2, MATK, ALDH3A1, NLGN1, ZNF365, BEND4, ENTREP1, PLCL2, DCHS2, GABRA2, SEPTIN5, ST8SIA1, SLCO4A1, IFI27, HS3ST5, CLDN11, ACP7, CNTNAP3, HS3ST1, UGT1A10, IGFBP5, SHC3, CSF2RA, FXYD5, OSCAR, PYGL, AKR1C1, SYNJ2BP-COX16, GAL, PTGES, ST6GALNAC3, CCDC85A, APOL3, IGFBP6, ZNF804A, STEAP3, EPHA5, KCNJ2, OASL, IFNAR2-IL10RB, SVEP1, ATRNL1, ZNF469, PRR16, PDE1A, CR2, NRP1, UNC80, DSCAML1, PSORS1C1, AK5, MYBPC2, FAM171A1, ANKRD18B, ITGB2, EDARADD, KCNMB4, ADAMTS3, PCDH1, ARK2C, LGALS14, ZCCHC24, FST, COL11A1, EEF1A2, ENHO, LOC128092252, GJA3, LGI2, SYT7, EDIL3, RASSF5, RAB7B, CYP26A1, FABP5, SGIP1, CAMK2N1, DAB1, CLMB, EFEMP1, CACNA1A, DPYSL2, EGR2, OVOL1, DNM1, CRYAB, COLEC12, STC1, ANK1, FSCN1, TRIM67, SERTM1, TBC1D3G, ATOH8, AKR1C2, RTN4RL1, CADPS2, VSTM2L, ROR2, PRSS35, MME, TICAM2, ARMH4, FN1, LONRF3, NKX1-2, OSBPL6, KCNH7, MVB12B, PNMA2, RIMBP3, CEMP1, FHOD3, ELAPOR1, SYT15, TRIM6, RASA3, PRDM8, RBM20, BMPER, SERF1A, ADGRE1, FLRT2, SLFN13, IFI44L, LEPR, ANO1, AKR1C3, NOL4, WSCD2, ZNF667, ACTC1, AHRR, SFRP1, CYP26B1, SMIM10L3, TENM1, LOXL2

Column: jciinsight-10-186409-s164.xlsx-OVCAR3_A3A_V2-Unnamed_2
Genes (144): LGI2, GAL, HS3ST1, TICAM2, AKR1C2, SYT7, ATP1A3, PRSS35, NALCN, SERF1A, FXYD5, CLMB, MME, CAMK2N1, MATK, PYGL, ENTREP1, DAB1, OSCAR, BMPER, ITGB2, CCDC85A, PRR16, KCNH7, PDE1A, NLGN1, SVEP1, GJA3, ANKRD18B, ACP7, CYP26A1, ARK2C, TBC1D3G, ENHO, UNC80, EDARADD, FN1, ROR2, SHC3, FSCN1, RASSF5, APOL3, RBM20, WSCD2, ZCCHC24, SPX, STAC, KCNJ2, EEF1A2, DNM1, PCDH1, ANK1, DSCAML1, ADAMTS3, SGIP1, CADPS2, FST, ANO1, ARMH4, RIMBP3, ELAPOR1, SEPTIN5, ZNF469, DPYSL2, ADGRE1, MVB12B, NKX1-2, EPDR1, TRIM67, KCNMB4, ZNF365, SLCO4A1, SERTM1, RASA3, FLRT2, FABP5, AK5, MYBPC2, ERICH5, SYT15, STEAP3, PTGES, NID1, ST8SIA1, LEPR, ST6GALNAC3, ZNF667, LOXL2, COLEC12, GABRA2, TENM1, EDIL3, CLDN11, AHRR, CYP26B1, EFEMP1, TLR2, LONRF3, IFI44L, AKR1C3, EGR2, ATOH8, OVOL1, ATRNL1, PRDM8, PPM1E, SFRP1, CRYAB, SLFN13, CR2, NOL4, PNMA2, STC1, CNTNAP3, BEND4, UGT1A10, PLCL2, CACNA1A, IGFBP6, SFRP2, LGALS14, RTN4RL1, CSF2RA, VSTM2L, OSBPL6, COL11A1, TRIM6, DCHS2, PSORS1C1, HS3ST5, OASL, FAM171A1, EPHA5, CEMP1, NRP1, SYNJ2BP-COX16, ALDH3A1, ZNF804A, RAB7B, IFI27, ACTC1, FHOD3, AKR1C1, IGFBP5

Column: jciinsight-10-186409-s164.xlsx-OVCAR3_A3A_V2-OVCAR3_A3A_V2_DEGs_DN; jciinsight-10-186409-s164.xlsx-OVCAR3_A3A_V2-Unnamed_9
Genes (25): XKR4, ST8SIA4, PRSS1, B3GALT1, TNFSF14, CHURC1-FNTB, CADM1, PDE3A, UTP14C, IQCN, TRIM6-TRIM34, EGFL6, ATF7-NPFF, MMP7, AS3MT, ANGPTL1, CORO7-PAM16, RNF182, NDP, ST6GALNAC1, CDSN, NPIPA7, SOX11, HUNK, EHF

Column: jciinsight-10-186409-s164.xlsx-OVCAR3_A3A_V3-OVCAR3_A3A_V3_DEGs_UP
Genes (181): PLCL2, PRTFDC1, KCNJ2, FAM25A, PPM1E, NKX1-2, TUB, ZNF804A, IGFBP6, EGR2, ARK2C, TENM1, PNMA2, SLC18A3, BEND4, CLDN11, SHC3, CDHR1, CYP26B1, KCNMB4, NID1, APOL3, NFASC, CLMB, ITGB2, AK5, SLFN13, UGT1A10, POC1B-GALNT4, GABRA2, SMIM10L3, SLCO4A1, LIX1, MYBPC2, SYT7, FLRT2, ST6GALNAC3, GAL, HRCT1, RASA3, RASSF5, MSX1, TICAM2, NPAS2, BMP4, BARX2, MATK, AKR1C2, MSR1, BMP6, SPTSSB, ADAMTS3, SGIP1, RTN4RL1, FHOD3, UNC80, SYNE3, HPCAL4, FBXO17, ACP7, EDIL3, EFEMP1, DPYSL2, LONRF3, ROR2, TXNRD3, CTNNA2, ENHO, NUDT11, CRYAB, ENTREP1, PRSS35, GJA3, PDE1A, PTGES, LGI2, LOXL2, ELAPOR1, COL11A1, ATP1A3, ACTC1, CPZ, STAC, TUBB4A, CR2, DCHS2, ETV7, OVOL1, OSCAR, ATRNL1, SPX, FABP5, AKR1C1, DAB1, NOL4, CEMP1, KCNMA1, PPFIA2, NKX3-1, ZNF365, CCDC85A, EDARADD, SFRP2, SLC38A4, PRDM8, PPP4R4, CACNA1A, TRIM67, PRR16, GSTM4, EPHA5, BEX1, EPDR1, HS3ST5, DSCAML1, CNTNAP3, MAP1B, IGFBP5, LOC128092252, TLR2, PCDH19, LOC102723475, RBM20, ARMCX2, PPARG, ZNF667, HOGA1, IGFBP2, BMPER, ADGRE1, FST, NGFR, PCDH1, ANKRD18B, FAM171A1, STC1, ABHD16B, EPHA3, SSX2B, STEAP3, AK7, CAMK2N1, OSBPL6, TMEM59L, DNM1, SVEP1, CYP26A1, DHRS2, PRKCG, WSCD2, GRIN2A, NRP1, ST8SIA1, ZCCHC24, ANK1, ATOH8, SERTM1, NRGN, EEF1A2, CADPS2, ZNF100, KIT, RIMBP3, SFRP1, VSTM2L, TRIM6-TRIM34, TBC1D3G, SOSTDC1, STEAP4, FXYD5, FSCN1, DDIT4, NLGN1, TMEM191B, MME, KCNH7, APBA1, TRIM6, PYGL, GDF15, SLFN11

Column: jciinsight-10-186409-s164.xlsx-OVCAR3_A3A_V3-Unnamed_2
Genes (180): STEAP4, PTGES, NLGN1, ZNF667, BMP4, TBC1D3G, GAL, FAM25A, DHRS2, GRIN2A, SVEP1, PLCL2, DPYSL2, PRR16, IGFBP2, SLC18A3, AK5, ATOH8, DAB1, ITGB2, PRTFDC1, SFRP2, PDE1A, GSTM4, PRSS35, FHOD3, TMEM191B, ZNF804A, ANKRD18B, AKR1C1, SLCO4A1, STAC, LOXL2, ROR2, NKX3-1, MATK, BEX1, MME, SHC3, ENTREP1, LOC102723475, BEND4, PPM1E, CYP26A1, CYP26B1, NKX1-2, FLRT2, ARMCX2, EPHA5, KCNJ2, LONRF3, ADAMTS3, EPHA3, STEAP3, ADGRE1, FXYD5, CPZ, CR2, AK7, MSR1, CCDC85A, NRGN, PPP4R4, FSCN1, HRCT1, RASA3, CADPS2, HOGA1, WSCD2, TXNRD3, FAM171A1, HPCAL4, CRYAB, RIMBP3, IGFBP6, TRIM6, PNMA2, ACP7, ENHO, HS3ST5, LGI2, VSTM2L, SFRP1, OVOL1, PCDH19, OSCAR, ANK1, PRDM8, PYGL, ZNF365, DSCAML1, EGR2, TUB, GJA3, MYBPC2, FST, DCHS2, ARK2C, TENM1, PPFIA2, TUBB4A, TICAM2, BARX2, ST6GALNAC3, PPARG, MSX1, SGIP1, SLFN11, COL11A1, NFASC, SERTM1, DNM1, LIX1, SLC38A4, DDIT4, GDF15, AKR1C2, IGFBP5, ABHD16B, KIT, RBM20, MAP1B, SOSTDC1, NPAS2, STC1, ST8SIA1, POC1B-GALNT4, ZNF100, ZCCHC24, CLDN11, RASSF5, EFEMP1, SYT7, TLR2, SPTSSB, ELAPOR1, KCNH7, APOL3, SSX2B, NUDT11, BMPER, NOL4, NRP1, FABP5, TMEM59L, NID1, MICOS10-NBL1, PRKCG, ETV7, OSBPL6, EDIL3, TRIM67, UNC80, ATP1A3, APBA1, CLMB, TRIM6-TRIM34, SYNE3, EDARADD, SPX, RTN4RL1, ACTC1, ATRNL1, KCNMA1, KCNMB4, CACNA1A, PCDH1, CDHR1, CNTNAP3, CAMK2N1, GABRA2, BMP6, NGFR, UGT1A10, CTNNA2, EEF1A2, FBXO17, SLFN13, EPDR1, CEMP1

Column: jciinsight-10-186409-s164.xlsx-OVCAR3_A3A_V3-OVCAR3_A3A_V3_DEGs_DN
Genes (67): GSTP1, UTP14C, S100A4, OLFM2, CHURC1-FNTB, IL4I1, P2RY2, CP, TNFSF14, PRSS2, ZNF20, FBN2, PCDHB2, LRRK1, ALDH1A2, B3GALT1, CDSN, PRIMA1, FOXJ1, XDH, APCDD1, S100A1, ANPEP, SLX1B, PMEPA1, RBP4, CSRNP3, PDE3A, CPT1B, SLC28A3, RNF182, IQCN, MMP7, EGFL6, EHF, EMP1, M1AP, NPR1, C3, PRSS1, PRKG2, ITGB6, PDE10A, CADM1, ST8SIA4, MIURF, HUNK, CAPN13, MMP10, NPAS3, TUBA4A, KCNJ15, SYT1, AXIN2, NDP, IQGAP2, GUCY1A1, SSX2, HCAR1, ADAMTS19, SOX11, IL17RD, EPHA7, CNGB1, ST6GALNAC1, NT5E, XKR4

Column: jciinsight-10-186409-s164.xlsx-OVCAR3_A3A_V3-Unnamed_9
Genes (66): S100A1, NPAS3, C3, PDE10A, PRSS2, CP, CDSN, EPHA7, KCNJ15, IL17RD, SOX11, FOXJ1, CPT1B, M1AP, HUNK, S100A4, NDP, XKR4, PRKG2, APCDD1, PMEPA1, CHURC1-FNTB, ST8SIA4, RNF182, TUBA4A, PRSS1, EHF, FBN2, ST6GALNAC1, XDH, PCDHB2, PDE3A, SLX1B, AXIN2, IL4I1, PRIMA1, CAPN13, P2RY2, SYT1, IQGAP2, CSRNP3, ADAMTS19, EMP1, GUCY1A1, ANPEP, B3GALT1, ITGB6, ALDH1A2, UTP14C, TNFSF14, CNGB1, NPR1, RBP4, GSTP1, HCAR1, MMP7, SLC28A3, ZNF20, CADM1, EGFL6, IQCN, MMP10, SSX2, LRRK1, OLFM2, NT5E

Column: jciinsight-10-186409-s164.xlsx-OVCAR4_A3A_V1-OVCAR4_A3A_V1_DEGs_UP
Genes (121): PLA1A, MALL, ZNF713, AIFM2, CD70, SMIM1, CALHM2, GNG7, APOE, KANK3, TMEM101, DNAAF19, GGT5, NYAP1, ZNF792, HCAR2, ANKRD37, NKAIN4, TRIL, ADAMTS3, LY75-CD302, LRP4, ZNF738, KCNAB3, TEX19, LRRC56, MUC4, SLC22A17, COMMD3-BMI1, SH3BGRL, MAP1LC3C, SLC38A3, FBXO2, RHBDL1, GLCCI1, ACP3, SULT1C2, CIITA, RTN4RL2, FAHD2B, SEMA4G, RNF157, LRRC27, PRSS12, KLF15, LRRC4B, MED12L, YPEL2, DUSP2, NPIPA5, LIX1L, ZNF548, HSD11B1L, SLC2A4, ARHGAP11B, ARHGEF25, LRCH2, SLC6A15, TUBB4A, SAMD11, TNFSF9, LAMA1, GABARAPL1, SLC11A1, MAPRE3, STUM, STON1, AK7, RHOV, ZDHHC1, ABCG4, RTBDN, SCARF2, CPZ, IFT70B, EID2B, IFI6, LRRC10B, DDIT3, NFE2, LMO1, COL23A1, EGR3, ATP6V1B1, SCGB2A1, KLK4, TAMALIN, EGR2, UBXN10, VPS37D, TJP3, MYT1, SERPING1, TMC8, PALD1, SLC29A4, C3orf62, SCNN1A, ROBO1, TMT1A, DDIT4, DNAJB13, CA11, LGR5, MDK, LOC728743, DHRS3, SOX8, NOXA1, KCNJ5, DBP, CATSPERG, FXYD3, JMJD7-PLA2G4B, SHANK1, FUT2, DNAJC27, PLPPR3, SCGB1D2, STAC2, GRAMD2A

Column: jciinsight-10-186409-s164.xlsx-OVCAR4_A3A_V1-Unnamed_2
Genes (120): ANKRD37, COL23A1, DNAJB13, GNG7, TAMALIN, DNAJC27, SOX8, LRCH2, TEX19, PALD1, ARHGEF25, NFE2, LMO1, EID2B, PLPPR3, TMEM101, SMIM1, UBXN10, ZNF548, MYT1, CATSPERG, GLCCI1, KANK3, GGT5, MAP1LC3C, KLF15, SCGB1D2, GABARAPL1, ZNF713, SLC6A15, ADAMTS3, MUC4, TNFSF9, MED12L, NPIPA5, DBP, STAC2, ARHGAP11B, SAMD11, TRIL, ZNF738, AK7, LY75-CD302, TMT1A, LRRC10B, FBXO2, CIITA, JMJD7-PLA2G4B, CPZ, DDIT3, MALL, YPEL2, KCNAB3, LIX1L, NKAIN4, SLC2A4, ZNF792, LRRC27, DNAAF19, SERPING1, LAMA1, SH3BGRL, LRP4, LGR5, KCNJ5, NYAP1, RHOV, EGR3, VPS37D, ABCG4, RHBDL1, HCAR2, SULT1C2, LRRC56, PRSS12, PLA1A, ATP6V1B1, APOE, DHRS3, EGR2, MDK, CD70, SLC22A17, STUM, DUSP2, FAHD2B, CA11, COMMD3-BMI1, RTN4RL2, SCARF2, HSD11B1L, DDIT4, GRAMD2A, FXYD3, TMC8, SLC11A1, IFI6, BORCS8-MEF2B, ACP3, SHANK1, KLK4, FUT2, RTBDN, ROBO1, ZDHHC1, SEMA4G, C3orf62, LRRC4B, STON1, NOXA1, SLC38A3, MAPRE3, SCNN1A, RNF157, CALHM2, TUBB4A, SCGB2A1, TJP3, AIFM2, SLC29A4

Column: jciinsight-10-186409-s164.xlsx-OVCAR4_A3A_V1-OVCAR4_A3A_V1_DEGs_DN; jciinsight-10-186409-s164.xlsx-OVCAR4_A3A_V1-Unnamed_9
Genes (158): HHAT, ADAMTS17, SSPN, CCDC68, CFAP298-TCP10L, FILIP1L, COL8A1, SYT16, HERC6, SERPINE1, PLD5, KCNQ3, CNN1, SHISA2, SEMA3E, SLC30A1, CDH2, TACR1, SCEL, FGF1, FGF9, EDN1, KRTAP2-1, ADRB2, SOX3, RAB42, GBP1, COL25A1, CLIC5, MT1F, KRT17, GRIN2B, CALD1, TNC, PRUNE2, CCL2, CAPN14, CREB5, MYL7, ANKRD1, ZC3H12C, SLC26A2, CNGB1, GJB6, ZNF469, KLRG2, CYP3A5, MAMDC2, FERMT1, TUNAR, EFNB2, UTP14C, KRTAP2-3, VGLL1, DOCK10, MSRA, HCLS1, MAP1B, PNCK, ACTA2, LRRN4, NEXN, PRSS23, LGR6, RGCC, RFTN1, CACNA2D3, RXFP1, HEPHL1, PHLDB2, BACH2, PTPRB, PALMD, TLL1, SAA2, KRT19, KRT6A, NT5E, ST6GAL1, TAF4B, MT1X, CXCL8, STAC, MYH11, ITGA1, SLC6A17, WNT4, STX11, RAB3B, ACTBL2, RASSF6, GALR2, ADAMTS5, MSRB3, BMP2, BIRC3, LTB, FAT4, LRRN1, CXCL1, CAPN12, KIF26B, VCAN, XK, BEND6, NHSL2, EPHB1, CHST9, ELFN2, DDX60L, PTPRR, GGT1, SOSTDC1, DDX60, FAT3, ADAMTS9, ADAM22, PALM2AKAP2, MANEAL, DYSF, HS6ST2, ERVMER34-1, FOXI3, ICA1L, ENTREP1, THBS1, NPR3, SH3TC2, EBF3, GLIPR1, GABBR2, TMEM158, PELI2, MT1E, VGF, GJA1, CX3CL1, MT2A, HOXA7, SULT1A3, DUSP4, FBXW10B, HUNK, CA8, PROM1, GCNT4, PAPSS2, ADAMTSL3, NOS1, IGFBP5, CYP4X1, ROR1, PRR16, EDN2, LMCD1, NTNG1, CPA4, ANO2

Column: jciinsight-10-186409-s164.xlsx-OVCAR4_A3A_V2-OVCAR4_A3A_V2_DEGs_UP; jciinsight-10-186409-s164.xlsx-OVCAR4_A3A_V2-Unnamed_2
Genes (251): C3, C15orf62, ABLIM2, PDLIM3, GDAP1, ACHE, SYTL4, ADGRF1, DLGAP3, CTSS, ARHGAP11B, ITGB6, ASIC1, SLC6A20, KRT19, PAIP2B, NKX3-1, EFNB1, NT5E, IL6, SHE, S100A9, HS6ST2, SEMA3C, ATL1, FGF1, STEAP3, NNMT, PAPPA, MUC3A, ISM1, RASEF, ST6GAL1, ODAD2, KCNIP3, THBS1, PPP1R3G, RELB, GATM, FILIP1L, MLKL, COL4A3, MMP7, TRANK1, GAS6, MAMLD1, TMEM54, ADD2, ADAMTS9, KIAA1549L, BDNF, ADAP2, TNF, SDCBP2, PAQR6, DUSP4, PLEKHS1, MDGA1, SCNN1G, PNMA2, STX11, AKR1B1, RYR2, IL4I1, SPDYE6, SERPINE1, PSG4, TRABD2A, ADRB1, HLA-B, CXCL8, SPTLC3, FA2H, CYP4X1, COBL, RAB25, CCL2, QTMAN, GBP1, RCAN2, CHRD, IGFL1, LOC102723475, ADORA2A, EPHX4, SH3BGRL, RELL2, RASSF5, ZC3H12C, TPK1, SYT16, GNG2, PSMB9, ZIC2, B3GNT5, RASL11A, IFI27, TAP2, PI3, PLXNB3, GABRE, GLT8D2, EFEMP1, PSMB8, DLK2, SAA1, TMOD2, MAPRE3, ATP8A2, SLC6A15, PSORS1C1, WNT10A, GREM1, FXYD3, COL16A1, VSTM1, BHLHE41, FMN1, CTHRC1, GPR160, ARFGEF3, CDA, MMP24, VGLL3, HLA-DMA, ANO2, DNAH5, FAM20C, LTB, H3C6, NCALD, OAS3, BMP4, GSG1L, EDA, MAP1B, SHISA2, MCTP1, CORO1A, SERPINI1, PLEKHA6, SYTL2, SLC19A3, KLK5, TSPAN1, EDNRA, PCP4L1, STEAP4, JCAD, PRKCG, GJA3, GSDME, RUNX2, SYT11, PPP2R2C, HOXC9, CARMIL2, NRP1, IL11, TMEM64, IFIH1, SH3RF3, RSPO4, GRK5, GLCCI1, L1CAM, SH3TC2, KIAA0319, LGALS9, CD58, STRIP2, ZCWPW1, PDZK1IP1, MACROH2A2, C11orf71, COL4A4, SLC24A4, TAP1, MKX, TNFAIP3, TAPBPL, KCNMB4, ITIH5, MGAT5B, SNAP25, FXYD5, KRT16, GRHL3, BTN3A3, IL32, MANEAL, HMGN5, ZMYND15, STAC, SAA2, DPP4, IL1RN, C13orf46, HLA-DMB, MOXD1, CKMT1A, NPR3, NYAP2, ADAM22, RNASEL, SLC25A45, GPRC5A, PCDHAC2, PLEKHH2, LHX6, EHF, FLT3LG, H4C8, SP140L, ID2, NFKBIZ, UST, DYSF, SLC6A17, CD44, BIRC3, RAB42, CEACAM1, NEURL3, PROCR, ULBP2, PRDM6, LRRN4, PROC, ADRB2, CFB, ATP6V0A4, AMOT, FSCN1, SLC9A5, PFN2, NPPB, EDN2, PIGR, GRAMD1B, TMEM265, SLC1A1, GABBR2, IGFN1, PLCB4, FBXW10B, ARMCX1, TRIM58, EEF1A2, RAB3B, ITGB2

Column: jciinsight-10-186409-s164.xlsx-OVCAR4_A3A_V2-OVCAR4_A3A_V2_DEGs_DN
Genes (116): RELN, SNCB, SALL2, ROBO1, CAPS, EGR2, EMX2, HCLS1, PRSS21, ZNF606, ABTB3, SUSD2, KLK7, KIF1A, VAV3, ZNF662, MINDY4, ALG10B, RIPK4, PALMD, FLRT2, ALPL, LGR5, PNMA8A, MRC2, NACAD, FBN3, RAB36, PDE9A, SEPTIN3, MPV17L, PLA2G3, HYAL1, ANGPTL4, CCN6, HPD, TAMALIN, KCNG3, CNN1, SV2A, FADS2, HSPA1L, APOC1, UPK1B, IGF1R, SOX5, LOX, GUCY1B1, RNF150, GPNMB, MGAT3, RASIP1, KCNJ5, LPAR3, ESPN, AADAT, APOA1, FNDC1, C17orf107, TTLL7, PRSS1, RADIL, ZNF320, MUC4, MAP4K1, NREP, LAMA1, VWA1, PDLIM4, SULT2B1, PBX1, EPHA4, NRSN2, MAGED4B, DOK5, TCF7, KCNQ3, SCGB2A1, PRSS2, TMEM130, GLB1L2, EGFL6, FOLR1, COL23A1, ISYNA1, ALDH2, FBN2, TMT1B, LRRC7, ZNF549, DGCR6, EPHA6, SHANK1, TMT1A, ZNF235, ERBB4, EPHB6, AK7, PCDH9, NPR1, PRKCQ, DLX5, PADI3, CHSY3, DCHS2, FABP3, PROM1, ZNF844, ALDH3B2, NUPR1, LBHD1, TMEM117, FOXJ1, SLC15A3, HDAC10, ARHGAP32

Column: jciinsight-10-186409-s164.xlsx-OVCAR4_A3A_V2-Unnamed_9
Genes (117): ABTB3, VAV3, TMEM130, CHSY3, EPHA4, FBN3, TMEM117, ALDH2, ZNF844, ALPL, DLX5, MPV17L, APOA1, LPAR3, TMT1B, ISYNA1, PRSS1, PADI3, PRSS21, PDE9A, HPD, MAP4K1, EPHA6, SHANK1, FBN2, FOLR1, ZNF549, LGR5, PLA2G3, MEF2B, ZNF320, PRSS2, MRC2, NPR1, CCN6, FADS2, RAB36, NREP, PALMD, EPHB6, PDLIM4, SUSD2, HSPA1L, SV2A, HYAL1, SULT2B1, RASIP1, ARHGAP32, EMX2, SEPTIN3, FLRT2, MGAT3, EGR2, EGFL6, ERBB4, MINDY4, HDAC10, KCNQ3, KLK7, RNF150, NUPR1, RIPK4, GUCY1B1, PRKCQ, ROBO1, RELN, SOX5, ANGPTL4, IGF1R, HCLS1, ZNF662, PNMA8A, TAMALIN, FNDC1, TCF7, SALL2, ALDH3B2, UPK1B, CNN1, ESPN, SNCB, KCNJ5, SLC15A3, SCGB2A1, CAPS, LAMA1, DGCR6, AADAT, TMT1A, GPNMB, LRRC7, LBHD1, PCDH9, ZNF235, KCNG3, AK7, MAGED4B, GLB1L2, LOX, ALG10B, RADIL, ZNF606, APOC1, VWA1, C17orf107, FABP3, DOK5, DCHS2, FOXJ1, MUC4, TTLL7, COL23A1, KIF1A, NACAD, PROM1, PBX1, NRSN2

Column: jciinsight-10-186409-s164.xlsx-OVCAR4_A3A_V3-Unnamed_0
Genes (272): EEF1A2, MAMLD1, PAIP2B, TSPAN1, HMGN5, MOXD1, LHX4, RSPO4, PLXNB3, SEMA3A, CTHRC1, CCL2, CD55, MCTP1, PPP2R2C, GAS6, EDN2, FSCN1, ATP8A2, SYTL4, PSMB8, ITIH5, SLC30A3, DLGAP3, CEACAM1, FOXE1, LRRC75A, ACSL5, LOC102723475, SLC6A17, BTN3A3, TMEM265, IL1A, GPSM3, CA2, TNF, ADAM22, HS3ST1, SH3GL3, SERPINE1, CPT1B, MANEAL, ADRB2, CD58, GABRQ, KRTAP2-1, TPK1, SLC6A15, RAB3B, AFAP1L2, RELB, MLKL, ASIC1, ZIC2, CTSS, STRIP2, ITGB2, NPIPA5, MAPRE3, PARM1, RUNX2, FLT3LG, RASL11A, CD40, ATP10A, SERPINA5, IGFN1, TMEM54, PNMA2, TMEM158, CD274, IFI27L2, ANO2, P2RX5, IL1RN, EFEMP1, QTMAN, PFN2, PARP12, KLK5, PSG4, TRPC1, KRT6A, SLC24A4, FAM20C, COL4A3, GRAMD1B, EID2B, PLCB4, ADAP2, ULBP2, MACROH2A2, PHLDA1, MDGA1, SHISA2, RELL2, PDLIM3, LY75-CD302, DNAH5, ELOVL2, B3GNT5, CD70, TNFAIP3, MSI1, THBS1, CLIC5, BIRC3, VSTM1, STX19, MAL, KIAA1549L, COL16A1, GLIPR2, SLC6A20, PDCD4, NFKBIE, ZCWPW1, MX1, BMP4, ADD2, ANKRD1, TMEM64, BDNF, EDA, C22orf23, KRT13, ZMYND15, FAM24B, LTB, FBXW10B, GSDME, ZFHX2, C13orf46, ATL1, LHFPL6, NPPB, PTPRR, CXCL8, GRK5, ACHE, PDZK1IP1, ARMCX1, KRT19, EPHX4, FOXQ1, TAP1, ELAPOR2, NKX3-1, FA2H, TAP2, GABBR2, GATM, PROC, SP140L, JCAD, TMC5, ADA, STX11, SLC22A17, ID2, SDCBP2, CYP4X1, MKX, FXYD5, RCAN2, DUS4L-BCAP29, DLK2, TRIM58, PRDM6, GSG1L, LIMS3, ODAD2, AMOT, C3, DPP4, OAS3, MAP1B, ABLIM2, EFNB1, SAA2, KCNIP3, ATP6V0A4, WNT2B, DUSP4, SLC9A5, RUNDC3A, IL4I1, OSCAR, PARD6A, PI3, SNX32, GLT8D2, RAB38, LHFPL5, PRR19, C15orf62, CFB, IFIH1, PRSS23, NFKBIZ, GPRC5A, CLDN23, BHLHE41, IL32, ITGB6, KCNMB4, STAC, RASGEF1B, PSMB9, GPR160, SH3RF3, SAA1, CHRD, MGAT5B, TERT, RIMKLA, LGALS9, MYL7, MPP3, SCNN1B, GNG2, CEP112, LRRC56, PAPPA, SH3TC2, STEAP3, TGM2, S100A9, TLL2, ADAMTS17, HLA-B, PROCR, CD44, SYTL2, EMB, SLC1A1, GREM1, IL11, CPLX1, KIAA0319, ADAMTS9, ZDHHC1, ST6GAL1, SEMA3C, LGR6, CDKL3, WNT10A, SH3BGR, COBL, UPB1, ADORA2A, GRHL3, RNASEL, LRRC46, PCDHAC2, GABRE, SNPH, RAB42, MUC3A, FAM81A, IFI6, NEURL3, GVQW3, STEAP4, ZNF879, ZNF239, PLEK2, ZNG1C, GDAP1, IL6, SHE, SH3BGRL

Column: jciinsight-10-186409-s164.xlsx-OVCAR4_A3A_V3-Unnamed_2
Genes (271): LIMS3, JCAD, GPR160, KCNMB4, AFAP1L2, PCDHAC2, CPLX1, CD70, ZIC2, TMEM265, BHLHE41, SP140L, ADA, PROCR, OAS3, CD40, SH3RF3, LRRC75A, CLIC5, IL6, STEAP4, STEAP3, CXCL8, PAIP2B, EMB, GRHL3, PDZK1IP1, TGM2, TRPC1, SEMA3A, MAMLD1, IL11, LTB, RELB, FSCN1, ATL1, PTPRR, LGR6, PLEK2, PARM1, RASGEF1B, RASL11A, MACROH2A2, SH3TC2, PROC, DUS4L-BCAP29, FBXW10B, C15orf62, GPSM3, TSPAN1, MUC3A, COL16A1, GDAP1, LHFPL5, MGAT5B, LY75-CD302, CDKL3, STAC, EPHX4, ELOVL2, ABLIM2, PFN2, FOXE1, SLC22A17, CEACAM1, GLT8D2, SLC6A17, MAPRE3, ARMCX1, COL4A3, MKX, SYTL4, HLA-B, TERT, SLC9A5, ATP10A, TPK1, CTHRC1, GLIPR2, MCTP1, GREM1, MDGA1, CHRD, PDLIM3, FAM24B, GSDME, IFIH1, DLGAP3, SERPINE1, ATP8A2, DUSP4, SDCBP2, OSCAR, PRSS23, ZFHX2, STRIP2, SLC6A20, S100A9, RNASEL, ITIH5, CD274, COBL, ZCWPW1, FAM20C, PRDM6, RAB38, CD55, TMEM54, BMP4, LRRC56, PPP2R2C, PI3, ANO2, SHISA2, CPT1B, WNT2B, BTN3A3, HMGN5, MLKL, RUNDC3A, IFI6, P2RX5, VSTM1, CYP4X1, NFKBIE, LRRC46, RELL2, DPP4, RUNX2, EID2B, MSI1, ZMYND15, ZDHHC1, ZNF879, MX1, C22orf23, HS3ST1, ST6GAL1, KCNIP3, SHE, NPPB, PSG4, FXYD5, FLT3LG, ADD2, ADAMTS17, SLC1A1, CLDN23, ASIC1, CEP112, ATP6V0A4, IL32, KRTAP2-1, IL4I1, SERPINA5, SLC30A3, FA2H, ODAD2, GATM, PLCB4, MANEAL, TAP2, CA2, RCAN2, ITGB6, LGALS9, ZNF239, PDCD4, TAP1, ULBP2, C13orf46, B3GNT5, BDNF, NFKBIZ, EDN2, TMEM158, GABRE, MAL, SH3GL3, PRR19, IL1RN, GRAMD1B, QTMAN, LHFPL6, CD44, SAA1, LHX4, TRIM58, SAA2, SH3BGR, GVQW3, FOXQ1, ITGB2, ADRB2, ADAP2, KIAA1549L, TNFAIP3, SEMA3C, TMC5, IFI27L2, PHLDA1, SLC6A15, ADORA2A, PAPPA, DLK2, ACHE, GABBR2, GNG2, STX11, RAB42, CFB, WNT10A, RAB3B, ACSL5, SLC24A4, ADAMTS9, PLXNB3, PSMB9, MOXD1, DNAH5, KLK5, PSMB8, GABRQ, SCNN1B, ID2, STX19, IL1A, THBS1, CCL2, RSPO4, GAS6, MAP1B, CTSS, GSG1L, ADAM22, IGFN1, NPIPA5, SH3BGRL, LOC102723475, SYTL2, UPB1, TLL2, MPP3, FAM81A, EDA, PNMA2, NKX3-1, AMOT, GPRC5A, EEF1A2, EFNB1, NEURL3, C3, ANKRD1, KRT13, TNF, KRT19, KIAA0319, GRK5, TMEM64, PARP12, PARD6A, SNX32, KRT6A, CD58, MYL7, SNPH, BIRC3, ELAPOR2, EFEMP1, RIMKLA

Column: jciinsight-10-186409-s164.xlsx-OVCAR4_A3A_V3-OVCAR4_A3A_V3_DEGs_DN
Genes (148): ZNF615, ANGPTL4, ALDH3B2, CAPS, KCNQ3, KIAA1614, SOX5, CACHD1, ESPN, ROBO1, COL23A1, NPIPA3, PABPC4L, MMP14, PLCXD1, ZFP14, ZNF264, NREP, VWA1, FABP3, ZNF426, PBX1, PRKACB, CHSY3, FNDC1, PPAN-P2RY11, APOA1, KCNJ5, PRSS12, BCAT1, TMEM130, NRSN2, RNF150, ALDH2, KLF2, CSRNP3, SPDYE2B, LPAR3, ZNF599, EPHA4, SULT2B1, CHMP1B, ESRRG, ZNF709, HOXB6, LRRC7, CYTIP, GLB1L2, DGCR6, EMX2, RELN, MRC2, NPR1, PRSS21, EGFL6, ERBB4, SNCB, PLA2G3, FOLR1, CNN1, TMEM47, LRRC10B, ZNF747, CEP290, MFAP3L, IGF1R, SYNDIG1L, UTP14C, EPHA6, MGAT3, ABTB3, SHANK1, SUSD2, MYOCOS, HSPA1L, SESN3, PNMA8A, DOK5, PADI3, FOXJ1, SV2A, ZNF704, C1orf21, ZNF549, FAM181B, EPHB6, GGACT, LAMA1, CYP3A5, COL5A2, TP53I11, PRR5-ARHGAP8, TINCR, KCNG3, SLC15A3, PDLIM4, ARHGAP32, SLC3A1, SCGB2A1, HYAL1, DLX5, ZNF844, ZNF100, PCDH9, SALL2, FBN3, WNK3, TMT1B, RAB36, ALG10B, FADS2, TMEM37, ANK2, APLN, SOX6, FBN2, CDC42EP5, MYT1, ZNF320, RIPK4, KLF9, PTCH1, SLC2A13, LOX, ALPL, KLK7, PRKCQ, SEPTIN3, TET1, EGR2, ATP2B2, RYR1, TMEM101, FLRT2, VAV3, PROM1, TTLL7, ZNF773, GUCY1B1, HOXA7, NLGN1, GPNMB, HDAC10, PRSS2, AMN, DCHS2, SCGB1D2, ZNF570

Column: jciinsight-10-186409-s164.xlsx-OVCAR4_A3A_V3-Unnamed_9
Genes (150): SULT2B1, TMEM47, EPHB6, ALG10B, FOXJ1, APLN, GLB1L2, ANK2, C1orf21, TTLL7, KCNJ5, NRSN2, NREP, DLX5, FAM181B, COL23A1, MT-ND6, CSRNP3, HSPA1L, DCHS2, PABPC4L, MFAP3L, SLC3A1, GPNMB, LOX, TMT1B, NPR1, RELN, ROBO1, ZNF773, FLRT2, IGF1R, PBX1, ZNF747, ZNF844, FBN2, SCGB1D2, SALL2, MRC2, EGR2, TP53I11, VAV3, MYOCOS, SLC2A13, AMN, CACHD1, ZNF599, ZNF264, DGCR6, ZNF709, SV2A, PADI3, CDC42EP5, UTP14C, HOXA7, ALDH3B2, KLF9, NLGN1, COL5A2, FABP3, TMEM130, SYNDIG1L, PLA2G3, ESRRG, NPIPA3, PRSS2, PCDH9, SUSD2, ANGPTL4, PTCH1, ARHGAP32, ZNF100, PROM1, HOXB6, ZNF570, CYTIP, ZNF426, PRSS12, TMEM101, TET1, ZNF320, KIAA1614, SEPTIN3, SCGB2A1, SOX5, ATP2B2, KLF2, ZNF549, LRRC7, SESN3, LRRC10B, FBN3, CEP290, BCAT1, LAMA1, KCNG3, EMX2, ERBB4, FOLR1, CYP3A5, EGFL6, PRKACB, EPHA4, MGAT3, MMP14, ZNF615, PNMA8A, MEF2B, PRKCQ, MYT1, KCNQ3, SOX6, SPDYE2B, CNN1, WNK3, RAB36, PPAN-P2RY11, FADS2, APOA1, ZFP14, PLCXD1, ALPL, ZNF704, ALDH2, SLC15A3, EPHA6, RIPK4, TMEM37, CAPS, CHMP1B, ESPN, SHANK1, SNCB, PRSS21, LPAR3, HYAL1, PDLIM4, GGACT, ABTB3, GUCY1B1, PRR5-ARHGAP8, CHSY3, HDAC10, TINCR, DOK5, VWA1, RYR1, FNDC1, RNF150, KLK7
